Gene lists read by software from the paper's tables and supplementary files (Rummagene). Names were converted to human gene symbols, whatever the organism studied; row order is not kept.

Genes (23): NFIX SPIN2B REL ACAD11 RPL9 GLRX3 UBC UBA5 SDCBP POT1 ELAVL1 HMGN1 CGGBP1 TYRO3 MRM1 DDIT3 FAM124A SUV39H2 MAP4K4 MAGI3 AEBP1 STMN2 SPIN1
Column: iups-120-219.nxml--CGGBP1-interacting_protein
Caption: our own unpublished work, we have identified a number of interacting partners of CGGBP1 (**Table I**)  A list of proteins that interact with CGGBP1. The unpublished findings (Singh and Westermark) are based on a yeast two-hybrid screen using full-length human CGGBP1 as bait against a human brain cDNA libraryCGGBP1HMGN1NFIXSUV39H2DDIT3AEBP1RELFAM124ASPIN2BSTMN2GLRX3SPIN1MAP4K4MAGI3TYRO3MRM1RPL9ELAVL1UBA5UBCPOT1ACAD11SDCBP

Paper: PMC4816882
